Paper: PMC12783235
Source: Rummagene, which extracts columns of genes from supplementary tables. Genes are given as human symbols even where the study used another organism, and not in the table's order.

Column: 41419_2025_8205_MOESM2_ESM.xlsx-6C-Unnamed_0
Genes (5): BBC3, BAX, BCL2L11, GAPDH, BAK1
